Source: Rummagene, which extracts columns of genes from supplementary tables. Genes are given as human symbols even where the study used another organism, and not in the table's order.

Genes (26): CHST11, ARSK, SCLY, PIK3CA, DBT, VCAN, PGM1, ACAA2, HIBADH, ELOVL5, PITPNM3, AGL, B3GALNT1, SUMO2, SPTLC3, NADK2, ACSF3, DPYD, SLC16A1, LCLAT1, GMPS, PYGL, GNG12, VAPA, CNDP2, FADS1
Column: DataSheet1.xlsx-Prognostic_Metabolic_Genes-ID
Caption: Click here for additional data file

Genes (508): SP4, SGCE, PTPRM, CLCN5, ZNF544, OXTR, HDAC9, GCLC, SHISA2, GLI3, GBE1, CTSE, ASPHD2, DMXL1, ETNK2, PBX3, KCNIP3, HSPA4L, COL5A2, PCDHB7, CYB5R5, ZFYVE9, TNNT1, APBA1, CLEC2D, TNS4, ALCAM, SFTPD, TNFRSF4, MYCBP2, CHD9, ZNF189, GNAI1, CD83, RND2, FMNL1, KCNMB1, CELSR2, ROBO1, BAIAP2L2, DENND4C, KLLN, CLDN16, ANOS1, FOSL1, FAM193B, THAP1, PTPRO, ADRA2C, MAP3K20, SMG6, TPPP3, WDR31, PIEZO2, MMP2, IRX5, TMEM67, SLC39A8, SLC45A1, CTSV, THAP12, PTGS1, KIF27, CITED2, ETS1, RB1CC1, GTF2H2, DCHS1, SCRN1, CYP2S1, CD300A, NECTIN3, PHLPP2, RGS11, CDK14, HOXA10, TEX22, KCNMB4, ARSJ, SPIRE1, LTBP1, MANEA, FOXF1, CSDC2, KIAA1586, ZHX3, ERCC4, PCDHGB6, CXCL3, NIN, GYG2, SHPRH, HIPK2, DDIT4L, NT5E, DCHS2, GAREM1, PDZD2, SIK3, NOXA1, PRR22, RASGEF1A, ZNF569, ENPEP, TRPC6, DNAI4, HECW1, NOMO2, VEGFC, FLVCR2, CFAP96, ZBTB38, ESF1, TOPORS, CEP19, MPHOSPH9, MFAP3L, TENT4B, MOCS1, KHDRBS3, BLTP3B, EPS8L3, LEMD3, TANC2, C17orf107, ITGA5, TM4SF18, C20orf204, RECQL, AK7, SOAT1, ZRANB1, RIMKLA, CHSY3, ADAM17, ATP6V0D2, ODC1, NICOL1, HACD4, FCGR1A, MVB12B, NEURL1B, TXNDC5, SOCS6, CDNF, TNFRSF19, MT1F, CLIC4, IL2RG, HDX, RASSF9, ZNF880, GSTA4, GPAT3, AKAP12, AIF1, HCN2, FADS2, NUDT11, CAPN8, TOGARAM1, NBN, PAMR1, TRIM31, GRP, CFB, PLA2G7, MBNL1, A2M, NRP1, CFAP20DC, LDOC1, BASP1, DOCK3, ZNF90, NECAB1, BICDL1, ARMCX1, WWC2, SCPEP1, MITF, LRP4, ZNF439, CEP97, SLC5A2, AOC1, DZIP1, PLEKHM3, TSR1, SDS, PCDHGA2, SLC13A3, KATNAL2, IL17RD, CERS4, ASXL2, MAGEE1, ANXA1, POU5F1, ECSCR, COL3A1, ZNF132, SIGLEC9, LRRC25, PGAP1, TNFRSF10C, ZNF615, COL6A3, CPEB4, SLC2A5, LCA5, LGI4, CD274, TGFBR2, AXL, LRRC73, C6orf141, TOGARAM2, LMNTD2, CDC40, GCNT1, FBLN7, ADAP1, RNF217, HSPA13, EVA1A, C3orf70, ANKFY1, GFOD1, NXPH4, SPTLC3, ZNF287, DSG2, TSPAN2, SOBP, SLC26A9, ABTB3, VSIG2, TMEM38B, SULT1A2, CES4A, MMRN2, CDIP1, C3orf80, CCDC163, AIG1, BEX4, HIF1A, BACE1, ARL13B, DPYD, UTRN, KCNC3, GPR176, SMCR8, SLC30A4, CYTH4, PGBD5, PRNP, NTN4, COL24A1, TBCEL, FBXO30, THBD, GPR35, CAB39L, ZNF304, TGFB2, FGF18, CXCL1, PTGER2, FHIP1A, SPPL2B, IRAG1, LRRC8C, WASF1, S100A2, HSPA2, CLMB, SLC2A13, BPI, RAG1, INTS2, VCAN, MYC, TENT5B, LAMA1, MGST1, WRN, HLA-DRB1, GLIS3, NFATC3, SLFN5, PCDHB2, NPTXR, TCEAL7, CALHM5, WASHC4, TEX2, KATNAL1, TBX3, PAG1, PARVB, HDHD2, CALD1, GPR84, CRLF1, FITM2, UTP23, PCSK4, ADAT3, ASCC3, IL4I1, FECH, KLHL5, SYCP2, ACAN, PAQR3, KIF3C, RNF157, LCA5L, JMY, CDK5R1, ITPKA, JADE1, SLC39A6, CFAP263, CBARP, UBE2E2, MT2A, ZNF583, SRR, THBS2, GAS2L3, GJC1, MCC, GPR155, TCP11L2, KCNQ3, ODAD4, HSPA8, PTPRG, HLA-DRA, MAST4, SNPH, HLA-DMB, AMOTL1, CCDC88A, FZD3, PSIP1, C22orf23, MGAT4A, USP37, GPR37L1, ANKRD28, ATP10D, KCNJ2, ENPP5, NBEAL1, TMED5, EEIG2, NR3C1, MMP11, PLA2G10, C4A, B4GALT6, ZNF521, HERC5, PIK3R3, EEF1A1, UGDH, PITPNC1, CRYAB, ZNF608, TRAM1L1, MED13L, SGMS2, VWF, TRAPPC8, PLOD2, EGFR, DIPK2B, DENND5B, SLC60A1, DRP2, MBP, PLAC8, EEA1, ITGB1, CSGALNACT1, CPAMD8, CDYL2, CDC14A, ALDH5A1, HMGN5, ATP2B1, PRDM8, DSE, SLC38A2, BDP1, ADAMTS5, PDZRN3, TREM1, STXBP4, RASGRP1, ZFP69B, OPHN1, DPF1, PPP2R3A, CLIC5, LMO2, IRAK1BP1, MID2, SETD7, CPA4, MAST1, SYTL3, CMYA5, AFAP1L1, SYNDIG1, MAN1A2, KCNIP4, ARSK, OSBPL6, B3GALNT2, HERC1, PIK3AP1, PRKDC, ASIC3, CAMK2N2, KLF10, TMEM47, SPSB4, ATP13A3, DNM1, SMARCA1, RHOBTB3, WFDC1, BCAM, RNF212, TUBB6, TPGS1, SACS, ARG2, MPP7, CAMK4, CFAP53, IPO11, LDLRAD3, ZNF391, SLC16A14, KIF21A, MLF1, DNAH7, FRMD6, CD163L1, ICE1, RAB30, JPH2, STOM, VCAM1, GJA1, YPEL2, ATP11C, CLSPN, VSTM4, FADS1, EXOC3L4, FAM234B, PODXL2, KIF2A, CRACR2B, ULK2, TTC28, PYGL, C1QTNF12, TUBB2B, ABCA3, GLRB, TRIM36, UNC119B, PCSK5, SUSD2, SLC37A2, SERPING1, GRIK2, SRGAP3, REL, STK32B, TLR1, ATG4C, FAM8A1, RPH3AL, NR1I2, PPM1L, ERFE, ATL1, COL1A2, CAPN7, PRICKLE1, CHST11, CLDN18, ROCK1, HDGFL3, ZBTB21, ARL4D, GSDMB, LAMP3
Column: DataSheet1.xlsx-Differentially_Expressed_Genes-ID
Caption: Click here for additional data file

Paper: PMC10643182
